Paper: PMC11759952 (part 4 of 4)
Source: Rummagene, which extracts columns of genes from supplementary tables. Genes are given as human symbols even where the study used another organism, and not in the table's order.

Column: 42003_2025_7536_MOESM4_ESM.xlsx-Supplementary_Data_24-Unnamed_59
Genes (5): IDI1, RNF170, CCNB1IP1, CHCHD7, IQCB1
